Paper: PMC7523507
Gene lists read by software from the paper's tables and supplementary files (Rummagene). Names were converted to human gene symbols, whatever the organism studied; row order is not kept.

Column: fphar-11-571266.nxml--gene
Caption: 30 s, and 60°C for 15 s. Primer sequences are presented in the following **Table 1**  Primer listIL-1BTNF-aIL-6E-selectinP-selectinVCAM1ICAM1CXCL12CXCR4HO-1iNOSFLT1
Genes (10): CXCL12, CXCR4, FLT1, HMOX1, ICAM1, IL6, SELE, SELP, TNF, VCAM1
